Paper: PMC3838707
Gene lists read by software from the paper's tables and supplementary files (Rummagene). Names were converted to human gene symbols, whatever the organism studied; row order is not kept.

Column: v1.xml-Table_1-Unnamed_0; v1.xml-Table_2-A_Q-RT-PCR_analysis_of_Dicer_and_ISGs_induction_after_48_hours_of_Dicer_transfection_in_immortal_LFS_cells
Genes (5): DICER1, IRF7, OAS1, STAT1, TLR3
